Paper: PMC13217859 (part 1 of 2)
Source: Rummagene, which extracts columns of genes from supplementary tables. Genes are given as human symbols even where the study used another organism, and not in the table's order.

Column: mmc3.xlsx-Sheet1-Unnamed_1
Genes (97): ACTR3C, ADAM12, ADAT2, AHSP, ANKS1B, ARHGDIB, BATF, BCL11B, BIRC3, CARD16, CD177, CD2, CD200, CD37, CD3D, CD3E, CD79B, CD80, CDC42SE2, CDCA7, CDKN3, CENPM, CEP128, CGA, CLEC2D, CNOT6L, CORO1A, CREM, CTLA4, CUL9, CX3CR1, CXCR4, CYTIP, DAPP1, DOK2, DUSP2, DUSP4, EBI3, FAM107B, FAM184A, FYN, GATA3, GK, GNA15, HERC5, HSPD1, ICA1, ICOS, IGFL2, IL2RG, IL32, IL7R, ISG20, JSRP1, KIF20B, LCE2A, LCE2C, LCE2D, LCP1, LEPROTL1, MAF, MALT1, MZB1, NAP1L2, PGM2L1, PMAIP1, PRDM1, PTPRC, PTTG1, RAB11FIP1, RGS1, RHOH, RORA, RUNX3, SAMSN1, SAT1, SLC25A19, SMAP2, SPOCK2, SPRR2B, SPRR2G, SRGN, STAMBPL1, STK17B, STK4, TACC3, TBC1D4, TBXT, TIGIT, TMSB4X, TNFRSF18, TNFRSF1B, TNFRSF4, TRIM59, TSHZ2, TUBA4A, ZNF331

Column: mmc3.xlsx-Sheet1-Unnamed_2
Genes (61): ACY3, AHSP, ARG1, AWAT1, CCER2, CD177, CEACAM6, CGA, CHIT1, CLEC2D, CNOT6L, CREM, CXCR4, CYTIP, DHRS2, ELF5, ESM1, FABP9, FAM3D, FLG2, GPR12, H2AC17, HP, IFNB1, IL12B, IL7R, KPRP, KRT25, KRT27, KRT28, KRT35, KRT71, KRTAP11-1, LCE1A, LCE1D, LCE1E, LCE1F, LCE2A, LCE2C, LCE2D, LCE3D, LCE6A, LOC102723407, LYPD2, NTS, PRR9, PTPRC, RAB3B, RORA, SCG3, SPOCK2, SPRR2B, SPRR4, SRGN, STK4, SYNE4, TCN1, THRSP, TMSB4X, TNFRSF17, TUBA4A

Column: mmc3.xlsx-Sheet1-Unnamed_3
Genes (64): ACY3, AHSP, ARG1, AWAT1, CCER2, CCL5, CD177, CD3D, CD69, CEACAM6, CGA, CHIT1, CLEC2B, CLEC2D, CREM, CST7, CXCR4, CYTIP, DHRS2, DUSP2, ELF5, ESM1, FABP9, FAM3D, FLG2, GPR12, H2AC17, HCST, HP, IFNB1, IL12B, IL32, ISG20, KPRP, KRT25, KRT28, KRT35, KRT71, KRTAP11-1, LCE1A, LCE1D, LCE1F, LCE2A, LCE2C, LCE2D, LCE6A, LOC102723407, LYPD2, NAPSA, NKG7, PRR9, PTPRC, RAB3B, RUNX3, SCG3, SPRR2B, SPRR4, SRGN, STK4, SYNE4, TCN1, TMSB4X, TUBA4A, UNC79

Column: mmc3.xlsx-Sheet1-Unnamed_4
Genes (80): ABCB1, ADGRE5, AHI1, ARAP2, AREG, BCAT1, BIRC3, CCDC69, CD48, CD69, CD7, CLEC2B, CMC1, COXFA4L3, CREM, CST7, CTSW, CXCR4, CYTIP, DUSP2, FABP9, FCER1G, FES, GNA15, GNLY, GPR65, GPR68, GZMB, H1-2, H1-5, H2AC17, H4C3, HCST, HES6, HOPX, HSPD1, ID2, IL2RB, IL7R, IRF8, ISG20, KLRB1, KLRC1, KLRD1, LCE1F, LCE2C, LCP1, LRTM3, NKG7, PAK1, PIK3R1, PLA2G6, PLEK, POMC, PTK2B, PTPRC, RAB11FIP1, RAC2, RAMP1, RUNX3, S1PR5, SAMSN1, SCT, SERPINB1, SMAP2, SRGN, STARD4, STK17B, STK4, SYTL3, TAMALIN, TCTN3, TMPRSS11E, TMSB4X, TNFRSF18, TRH, TUBA4A, TYROBP, XCL1, XCL2

Column: mmc3.xlsx-Sheet1-Unnamed_5
Genes (57): ACY3, AHSP, ARG1, AWAT1, CCER2, CD177, CDSN, CEACAM6, CGA, CHIT1, DHRS2, ELF5, ESM1, FABP9, FAM3D, FGF22, FLG2, GPR12, H2AC17, HP, IFNB1, IL12B, IZUMO1, KPRP, KRT25, KRT27, KRT28, KRT35, KRT71, KRT85, KRTAP11-1, LCE1A, LCE1D, LCE1E, LCE1F, LCE2A, LCE2C, LCE2D, LCE3D, LCE6A, LOC102723407, LY6G6D, LYPD2, MSMB, NTS, PRR9, RAB3B, SCG3, SCGB2A1, SMIM22, SPRR2B, SPRR4, SYNE4, TCN1, THRSP, TNFRSF17, UNC79

Column: mmc3.xlsx-Sheet1-Unnamed_7
Genes (100): APOE, AQP3, ARL4A, ATF3, B3GNT5, BARX2, BCL11B, C19orf33, CALML3, CALML5, CKS2, CLDN1, CLDN4, COL17A1, COL7A1, CSTB, CXCL14, DAPL1, DMKN, DNAJB4, DSC2, DSC3, DSG1, DSG3, DSP, DST, EFNA1, EGR1, EGR2, EHF, FOS, FOSB, FXYD3, GATA3, GJA1, GJB6, HCAR2, HES1, HOPX, HSPA2, HSPB1, ID1, ID4, IER3, INTS6, IRF6, ITGA2, ITGB4, ITPKC, JUN, KRT1, KRT10, KRT14, KRT15, KRT16, KRT17, KRT5, KRT6A, LGALS7, LGALS7B, LHX2, LY6D, LYPD3, MARCKSL1, MT1X, MYC, NCOA7, NFKBIA, NRARP, OVOL1, PALMD, PERP, PIK3C2G, PKP3, PLK2, PMAIP1, POU3F1, PTPRZ1, RAB25, RASGEF1B, RHOB, RHOV, RND3, S100A14, S100A2, SERPINB5, SFN, SGK1, SOX4, SOX9, STMN1, SYNE2, TACSTD2, TLE4, TM4SF1, TRIM29, TXN, UBB, VSNL1, ZFP36

Column: mmc3.xlsx-Sheet1-Unnamed_8
Genes (61): APOBEC3H, AQP10, ASPM, BLM, CCL1, CENPF, CENPW, CKS2, DMP1, ERVFRD-1, FREM2, GINS4, GPR19, H1-3, H2AC11, H2AC12, H2AC13, H2AC15, H2AC16, H2AC21, H2BC13, H2BC14, H2BC3, H2BC9, H3C1, H3C11, H4C1, H4C11, H4C15, H4C2, H4C5, H4C6, H4C9, IL3, JAKMIP1, KCNAB3, KIR2DL3, KRT5, LAIR2, LMNB1, MKI67, MPHOSPH9, NUSAP1, PCLAF, PRG2, PTTG1, RBL1, RTKN2, RTTN, SLC27A2, SLFN13, SMC4, SPAG6, STMN1, TIMD4, TK1, TMEM169, TMPRSS3, TOP2A, TYMS, UBE2C

Column: mmc3.xlsx-Sheet1-Unnamed_10
Genes (53): AQP2, AQP3, ATG9B, CA6, CALB2, CALML3, CALML5, CLDN1, CLDN4, CSTA, CSTB, DEFB1, DMKN, DMP1, DSC3, DSG1, DSP, ERVFRD-1, FABP5, FCGR3B, FXYD3, GATA1, HBD, IL17A, IL17C, IL3, IRF6, KRT1, KRT10, KRTDAP, LGALS7, LGALS7B, LY6D, LYPD3, MAL2, OPRM1, OVOL1, PERP, PGLYRP2, PHLDA2, PKP3, RAB25, RHOV, S100A14, SBSN, SERPINB5, SFN, SPINK5, TACSTD2, TMEM213, TMEM45A, TPSG1, TRIM29

Column: mmc3.xlsx-Sheet1-Unnamed_11
Genes (96): ALOX5AP, ARL4C, ATF5, BCL2A1, BID, CCDC88A, CCR7, CD37, CD68, CD74, CD83, CLECL1, CSF2RB, CTSC, CTSS, CTSZ, CYB561A3, CYBB, CYRIA, DNAJA4, DUSP5, ERN1, FCER1G, FCHSD2, FTL, GAPT, GNA15, GPR183, GPR65, GRAMD1B, GZMB, H1-2, HLA-DMA, HLA-DPA1, HLA-DPB1, HLA-DQA1, HLA-DQB1, HLA-DRA, HLA-DRB1, HLA-DRB5, HSPD1, HSPE1, HSPH1, HVCN1, IKZF1, IL10RA, IL3RA, INPP4A, IRF4, IRF8, ITM2C, JAML, JCHAIN, LCP1, LDLRAD4, LGMN, LILRA4, LILRB4, LPXN, LYN, MALT1, MAP1A, MCOLN2, MNDA, MPEG1, MS4A6A, MZB1, NCF1, NFKBID, PDE4B, PDE7A, PLAC8, PLEK, RAB11FIP1, RANBP2, RGS1, RGS2, SAT1, SCT, SEL1L3, SELL, SERPINB9, SLAMF7, SLC20A1, SLC7A5, SMPD3, SPIB, SRGN, ST8SIA4, STAP1, TAMALIN, TCF4, TFEC, TSPAN13, TXN, TYROBP

Column: mmc3.xlsx-Sheet1-Unnamed_12
Genes (95): ADRB2, AMT, ANXA1, AQP3, ARL4D, ATP1B1, ATP1B3, B4GALNT4, BCL11B, C19orf33, CALML5, CAPN12, CDA, CHMP1B, CKB, CLDN1, CLDN4, CRABP2, CSTA, CSTB, DAPL1, DEFB1, DMKN, DSC2, DSC3, DSG1, DSG3, DSP, EFNA1, EN1, FAM53B, FBXO32, FOSB, FOXC1, FSCN1, FXYD3, GJB2, GJB6, HES1, HOPX, IER3, IRF6, ITGB8, KRT1, KRT10, KRT14, KRT16, KRT17, KRT18, KRT23, KRT5, KRT6A, KRT6B, KRTDAP, LGALS7, LGALS7B, LRATD1, LY6D, LYPD3, MARCKSL1, MCTP2, MGST1, MIA, MT1X, MYC, NRARP, PERP, PHLDA2, PLAUR, RAB25, RHOB, RHOV, RND3, S100A14, S100A2, SAT1, SBK1, SCEL, SEMA3C, SERPINB5, SESN3, SFN, SGK1, SLC45A3, SOX4, SOX7, SOX9, STMN1, TACSTD2, TBX3, TM4SF1, TPD52L1, TRIM29, TUBA4A, VSNL1

Column: mmc3.xlsx-Sheet1-Unnamed_13
Genes (93): AARD, ALOX15B, ANK3, ANXA3, AQP5, ATP1B1, AZGP1, BAMBI, BICDL2, C5orf46, CALML5, CAMK2N1, CCL28, CD24, CEACAM6, CITED4, CLDN3, CLDN4, CLDN7, CRACR2B, CSRP1, EDN1, EHF, ELF3, ELF5, EN1, ENC1, EPCAM, EPS8L1, ERBB3, FXYD3, GALNT3, GCHFR, GCNT2, ICA1, ITPR2, KRT15, KRT18, KRT19, KRT23, KRT7, KRT8, LCN2, LRRC26, MLPH, MUCL1, NDRG2, PADI2, PDLIM3, PIK3R3, PIP, PLA2G2A, PRR4, PRSS22, RAB27B, RAB3B, RHOV, RIC3, SAA1, SAA2, SCD, SCGB1D2, SCGB2A1, SERHL2, SFRP1, SHROOM3, SLC12A2, SLC25A4, SLC26A2, SLC6A14, SLPI, SMIM22, SNORC, SORBS2, SOSTDC1, SOX9, SPTSSB, STK39, SYCP2, TACSTD2, TBX3, TFAP2B, TFCP2L1, TM4SF1, TM4SF18, TM7SF2, TMEM63A, TPD52L1, TSC22D1, TSPAN13, TSPAN8, WFDC2, ZG16B

Column: mmc3.xlsx-Sheet1-Unnamed_14
Genes (57): ACY3, AHSP, ARG1, AWAT1, CCER2, CD177, CDSN, CEACAM6, CGA, CHIT1, DHRS2, ELF5, ESM1, FABP9, FAM3D, FLG2, GPR12, HP, IFNB1, IL12B, IZUMO1, KPRP, KRT25, KRT27, KRT28, KRT35, KRT71, KRT85, KRTAP11-1, LCE1A, LCE1D, LCE1E, LCE1F, LCE2A, LCE2C, LCE2D, LCE3D, LCE6A, LOC102723407, LY6G6D, LYPD2, MSMB, NTS, PRR9, PSAPL1, RAB3B, SCG3, SCGB2A1, SFRP5, SLC6A14, SPRR2B, SPRR4, SYNE4, TCN1, THRSP, TNFRSF17, UNC79

Column: mmc3.xlsx-Sheet1-Unnamed_15
Genes (99): ABCA6, ABCA8, ABI3BP, ADH1B, ADIRF, AEBP1, APOD, APOE, C11orf96, C1R, C1S, C3, CALD1, CCDC80, CCL19, CCL2, CCN1, CD248, CEBPD, CFD, CFH, CLU, COL1A1, COL1A2, COL3A1, COL6A1, COL6A2, COL6A3, CST3, CTSK, CTSL, CXCL12, CXCL14, CYGB, DCN, EFEMP1, EGR1, ENPP2, FBLN1, FBLN2, FBN1, FGF7, FGL2, FN1, FSTL1, GAS1, GNG11, GSN, HAS2, HTRA1, IGF1, IGFBP4, IGFBP5, IGFBP6, IGFBP7, LTBP4, LUM, MAFB, MDK, MFAP4, MGP, MMP2, MT1E, MT1M, MXRA5, NNMT, NT5E, OSR2, PCOLCE, PDGFRL, PI16, PLEKHH2, PMP22, PTGDS, PTN, RARRES2, RND3, S100A4, S100A6, SELENOP, SERPINF1, SFRP2, SOD3, SPARC, SPARCL1, SPRY1, TCF4, TFPI, THY1, TIMP1, TIMP2, TIMP3, TMEM176B, TNFSF13B, TNXB, TWIST1, VCAM1, VCAN, VIM

Column: mmc3.xlsx-Sheet1-Unnamed_16
Genes (99): AEBP1, APOD, AQP1, ASPN, BGN, BHLHE41, C1R, C1S, CALD1, CCDC80, CCN1, CCN2, CFD, CFH, COL11A1, COL12A1, COL1A1, COL1A2, COL21A1, COL3A1, COL4A1, COL5A1, COL6A1, COL6A2, COL6A3, CPE, CRABP2, CST3, CTSK, CXCL14, DCN, DIO2, DKK2, DPEP1, DST, ENHO, ENPP2, FBLN1, FBLN2, FBN1, FN1, FSTL1, GPC3, GSN, HTRA1, ID3, IGF1, IGFBP4, IGFBP5, IGFBP6, IGFBP7, INHBA, ITGBL1, LTBP4, LUM, MAFB, MAP1A, MDK, MFAP4, MFAP5, MMP2, MXRA5, NNMT, OGN, PCOLCE, PLEKHH2, PLXDC1, PMP22, POSTN, PPP1R14A, PRELP, PRSS23, PTGDS, PTN, S100A4, S100A6, SELENOP, SERPINE2, SERPINF1, SFRP1, SOD3, SOX4, SPARC, SPARCL1, SPON2, SPRY1, TCF4, THBS2, THY1, TIMP1, TIMP2, TIMP3, TPM1, TPM2, TSC22D1, TUBA1A, TWIST1, VCAN, VIM

Column: mmc3.xlsx-Sheet1-Unnamed_17
Genes (99): A2M, ACKR1, ADAMTS9, ADCY4, ADGRL4, ADIRF, AQP1, ARHGAP29, ARL4A, BCAM, C2CD4B, CALCRL, CAV1, CCL14, CD34, CD74, CD93, CDC42EP3, CLDN5, CLEC14A, CLU, CNKSR3, CSRP2, CTSH, ECSCR, EGFL7, ENG, FLT1, GIMAP1, GIMAP4, GIMAP6, GIMAP7, GNG11, HLA-DMA, HLA-DPA1, HLA-DPB1, HLA-DQA1, HLA-DQB1, HLA-DRA, HLA-DRB1, HYAL2, ICAM1, IFI27, IGFBP2, IGFBP4, IGFBP7, IL33, IL3RA, ITGA6, KCTD12, KDR, KLF2, LMCD1, LMO2, MCTP1, MTUS1, NEDD9, NHERF2, NPDC1, NRN1, PALMD, PECAM1, PLAAT3, PLVAP, PODXL, RALGAPA2, RAMP2, RAMP3, RBP7, RCAN1, RNASE1, RND1, S1PR1, SELE, SLC2A3, SNCG, SOCS3, SOX17, SOX18, SOX7, SPARC, SPARCL1, SPNS2, SYNE2, TCF4, THBD, TIMP3, TINAGL1, TM4SF1, TM4SF18, TNFSF10, TSC22D1, TSHZ2, TSPAN7, TXNIP, UPP1, VIM, VWF, ZNF385D

Column: mmc3.xlsx-Sheet1-Unnamed_18
Genes (99): A2M, ACTA2, ADAMTS1, ADAMTS4, ADIRF, ADRA2A, AEBP1, ANGPT2, APOE, ARHGAP29, ATF3, C11orf96, C1R, CALD1, CAV1, CCDC102B, CCDC71L, CCL19, CCL2, CCL8, CEBPD, CHN1, COL18A1, COL4A1, COL6A1, COL6A2, COL6A3, COXFA4L2, CPE, CRISPLD2, CRYAB, CSRP2, CYP26B1, DEPP1, EDNRB, EGFL6, EPS8, FILIP1L, GADD45B, GEM, GJA4, GPM6B, GPX3, HAS2, HES4, HOPX, HSPB1, ID4, IER5L, IGFBP4, IGFBP7, IL6, KCNE4, LBH, LGI4, MCAM, MGP, MT1A, MT1E, MT1M, MT2A, MYL9, MYLK, NNMT, NR2F2, PDGFA, PHLDA1, PI15, PMP22, PPP1R12B, PTGIR, RARRES2, RASL11A, RGS16, RGS5, RRAD, SERPINH1, SLC7A2, SOCS3, SOD3, SPARC, SPARCL1, SSTR2, STEAP4, SYNPO2, TAGLN, TCIM, TFPI, TGFBI, TIMP1, TIMP3, TINAGL1, TNC, TPM1, TPM2, TWIST1, VCAM1, VEGFA, ZEB2

Column: mmc3.xlsx-Sheet1-Unnamed_19
Genes (100): A2M, ACKR3, ACTA2, ACTG2, ADAMTS1, ADAMTS4, ADAMTS9, ADIRF, ADRA2A, AKAP12, ANGPT2, APOLD1, ARHGAP29, ATF3, AVPR1A, BCAM, BGN, C11orf96, CALD1, CAV1, CCL2, CEBPD, CNN1, COL18A1, COL4A1, COXFA4L2, CPE, CRISPLD2, CRYAB, CSRP1, CSRP2, ECRG4, EPS8, FOXC1, FOXC2, FRZB, FXYD1, GADD45B, GEM, GJA4, HES4, HRH2, HSPB1, ID4, IGFBP5, IGFBP7, IL6, KCNE4, KLF2, LBH, MAP3K7CL, MCAM, MEF2C, MT1A, MT1E, MT1M, MT2A, MYH11, MYL9, MYLK, NET1, NR2F2, NR4A1, ODC1, PDGFA, PDK4, PDLIM3, PHLDA1, PHLDA2, PHLDB2, PLN, PPP1R12B, PPP1R14A, PRMT9, RAMP1, RASL11A, RERGL, RGS16, RGS5, RHOB, RRAD, SBSPON, SERPINI1, SLC25A4, SNCG, SOD3, SORBS2, SPARCL1, SYNM, SYNPO2, TAGLN, THBS1, TIMP3, TINAGL1, TPM1, TPM2, TSC22D1, ZEB2, ZNF141, ZNF331

Column: mmc3.xlsx-Sheet1-Unnamed_20
Genes (91): ABCA10, ABI3BP, ACKR3, ADCY7, AEBP1, ALG1L2, ANKAR, APOD, AQP2, C1R, C1S, C3, CAV1, CCDC80, CCN5, CD248, CFD, CFH, CLU, COL12A1, COL1A1, COL1A2, COL3A1, COL6A1, COL6A2, COL6A3, CRYAB, CST3, CTHRC1, CTSK, CTSL, CXCL12, CXCL14, DCN, DMP1, EFEMP1, ENPP3, FBLN1, FBLN2, FBN1, FGFBP2, FGL2, FN1, FSTL1, FXYD1, GSN, GVQW3, HPGD, HTRA1, IFFO1, IGFBP4, IGFBP5, IGFBP6, IL3, IL4, LUM, MFAP4, MGP, MMP2, MT1M, NCAM1, NNMT, NT5E, OSR2, PCNX2, PCOLCE, PDGFRL, PI16, PIK3R1, PLP1, PMP22, PRELP, S100A4, S100A6, SELENOP, SERPINF1, SFRP2, SOD3, SPARC, SPEF2, STK32A, THBS2, THY1, TIMP1, TIMP2, TIMP3, TNXB, TPH1, TWIST1, VCAN, VIM

Column: mmc3.xlsx-Sheet1-Unnamed_21
Genes (72): ABCA10, ADAM28, ADGRG5, BANK1, BCL2A1, BLK, BTK, C1R, C1S, CCDC80, CCR7, CD22, CD37, CD70, CD74, CD79A, CLECL1, CNTN2, COCH, COL1A1, COL3A1, CPNE5, CYBB, DCN, ERMN, FCER2, FCMR, FCRL3, FCRL5, FCRLA, FGD2, GAPT, GVQW3, HLA-DQA1, HLA-DQB1, HLA-DRA, HLA-DRB1, HVCN1, IRF4, LAT2, LILRB1, LY9, MARCHF1, MEF2C, MS4A1, NCF1, NCF4, NCMAP, NFKBID, PARP15, PLAC8, POU2F2, POU5F2, RHEX, SEL1L3, SELL, SHISA8, SLAMF6, SLAMF7, SMPD3, SPIB, ST6GAL1, STAG3, STAP1, TASL, TCL1A, TLR6, TMEM156, TNFRSF13B, TNFRSF13C, TRIM73, ZBTB32

Column: mmc3.xlsx-Sheet1-Unnamed_22
Genes (99): AIF1, ARL4C, ARRB2, ATP1B1, BASP1, BCAT1, BCL2A1, BID, C1QA, C1QB, C1QC, C1orf162, CCDC88A, CCL3, CCL3L1, CCL4, CD163, CD4, CD53, CD68, CD74, CD83, CD86, COTL1, COXFA4L3, CSF1R, CST3, CSTB, CTSB, CTSH, CTSS, CTSZ, CXCL8, CYBB, CYRIA, DOK2, FCER1G, FCGR2A, FCGR2B, FCGR3A, FGL2, FNIP2, FOLR2, FPR3, FTH1, FTL, GLIPR1, GPR183, HAVCR2, HCST, HLA-DMA, HLA-DMB, HLA-DPA1, HLA-DPB1, HLA-DQA1, HLA-DQB1, HLA-DRA, HLA-DRB1, IFI30, IL10RA, ITGAX, ITGB2, KYNU, LAIR1, LAPTM5, LCP1, LCP2, LGALS2, LILRB5, LST1, LYN, LYZ, MNDA, MPEG1, MRC1, MS4A4A, MS4A6A, MS4A7, MSR1, NABP1, NCF4, NR4A3, PIK3AP1, PLAUR, PLEK, RASGEF1B, RGS1, RGS2, RNASE1, SAT1, SERPINB9, SIGLEC1, SNX10, SPI1, SRGN, STAB1, TMSB4X, TNFRSF1B, TYROBP

Column: mmc3.xlsx-Sheet1-Unnamed_23
Genes (95): ABI3, ADAM19, ADAM28, ADAM8, ADCY7, APOBR, BASP1, BCL2A1, BID, BTK, BTLA, C1orf162, C1orf54, CASS4, CD226, CD74, CD83, CHN2, CLEC7A, CLECL1, CLNK, CORO1A, COTL1, CPVL, CST3, CTSZ, CYTH4, DAPP1, DOCK2, FCER1G, FCHO1, FGD2, FUT7, GCNT1, GCSAM, GPR35, HAVCR2, HLA-DMA, HLA-DPA1, HLA-DPB1, HLA-DQA1, HLA-DQB1, HLA-DRA, HLA-DRB1, ICAM3, IGFLR1, IRF8, ITGB2, ITGB7, KLHL6, LAG3, LAPTM5, LAT2, LCP1, LDLRAD4, LGALS2, LSP1, LYZ, MAP4K1, MARCHF1, MCOLN2, MPEG1, MS4A6A, MYO1F, NCKAP1L, NFKBID, OTULINL, P2RY14, PARVG, PIK3R5, PLCB2, PLEK, PPIF, PSTPIP1, PTPN6, RAB11FIP1, RASSF2, RHOF, SAT1, SCN9A, SERPINB9, SH3TC1, SLAMF7, SNX10, SPI1, SPIB, SPN, SRGN, ST8SIA4, TMSB4X, TRPV2, TYROBP, UCP2, VIM, WAS

Column: mmc3.xlsx-Sheet1-Unnamed_24
Genes (99): ACP5, ADA2, ADAMDEC1, ADGRE2, AIF1, BCAT1, C5AR1, CCDC88A, CCRL2, CD14, CD1A, CD1B, CD1C, CD1E, CD300E, CD33, CD36, CD68, CD74, CD86, CIITA, CLEC10A, CLEC4E, CLEC7A, CLEC9A, COXFA4L3, CPVL, CSF2RA, CST3, CTSB, CTSZ, CXCL8, CYRIA, DHRS9, DMXL2, EREG, F13A1, FCER1A, FCGR2A, FCN1, FNIP2, FPR3, FTL, GPAT3, HCK, HLA-DMA, HLA-DMB, HLA-DPA1, HLA-DPB1, HLA-DQA1, HLA-DQB1, HLA-DQB2, HLA-DRA, HLA-DRB1, HMOX1, IGSF6, IL1B, IL1R2, IRF8, KCNMA1, KCNQ1, KMO, KYNU, LGALS2, LGMN, LILRB2, LILRB3, LILRB4, LST1, LYN, LYZ, MMP9, MNDA, MPP1, MS4A7, NCF2, NLRP3, OLR1, PHACTR1, PILRA, PKIB, PLA2G7, PLEK, RASSF4, RGS18, RNASE6, S100B, SDS, SERPINA1, SLC7A11, SLCO2B1, SPI1, TFEC, TGFBI, TSPAN33, TTYH2, TTYH3, VMO1, WDFY4

Column: mmc3.xlsx-Sheet1-Unnamed_25
Genes (99): A2M, ABI3BP, ADCY4, ADIRF, AKAP12, ANGPT2, ARHGAP29, ARL4A, C2CD4B, CALCRL, CALD1, CAV1, CAVIN2, CCL21, CD200, CLDN5, CLU, CNKSR3, COL18A1, COL4A1, CRACR2B, CSGALNACT1, CTHRC1, CTSH, DUSP6, ECSCR, EDNRB, EFEMP1, EGFL7, FABP4, FABP5, FGL2, FN1, FXYD6, GIMAP1, GIMAP4, GIMAP7, GIMAP8, GMFG, GNG11, HHEX, HYAL2, IGF1, IGFBP4, IGFBP7, ITGA6, ITGB4, KANK3, KCTD12, KDR, KLF2, KRT18, LAPTM5, LAYN, LMO2, LYN, LYVE1, MAF, MARCKSL1, MMRN1, MRC1, MTUS1, NHERF2, NNMT, NR2F2, NRP2, PECAM1, PGM2L1, PKHD1L1, PLAAT3, PODXL, PPFIBP1, PROX1, PRSS23, PTPRE, PTX3, RAMP2, RASGRP3, S1PR1, SNCA, SNCG, SOX18, STMN1, SYNE1, SYNM, TBX1, TCF4, TFF3, TFPI, TIE1, TIMP1, TIMP2, TIMP3, TM4SF1, TM4SF18, TSHZ2, TXNIP, VIM, VWF

Column: mmc3.xlsx-Sheet1-Unnamed_26
Genes (98): ACOT7, ADGRG1, AKAP12, ANKRD28, APOE, ASPA, BAMBI, BCAN, CAPN3, CCL28, CCN3, CDC42EP3, CDKN1C, CEP72, CHCHD6, CKB, CRABP1, CRYAB, CRYM, CSRP1, CTSD, CYB561A3, DCT, DOCK5, DST, EDNRB, ENPP2, ERBB3, FBXO32, FMN1, FRZB, GCNT2, GMPR, GNPTAB, GPM6B, GPR155, H2AC25, IFI27, INPP4B, ITPR2, KCNMA1, KIT, MARCKSL1, MFSD12, MITF, MLANA, MLPH, MYO5A, MYO9B, NICOL1, P2RX7, PCSK2, PDLIM3, PHACTR1, PHLDA1, PLEKHA5, PLP1, PLPPR4, PLXNC1, PMEL, PMP22, PPFIBP1, PRELP, QPCT, RAB32, RAB38, RASGEF1B, RNF43, ROPN1, ROPN1B, S100B, SAT1, SCD, SEMA3C, SGK1, SLC16A10, SLC24A5, SLC25A4, SNCA, SOAT1, SOX10, SOX4, SOX6, ST3GAL6, STMN1, STXBP6, TFAP2B, TIMP2, TRPM1, TSC22D1, TUBA1A, TUBB2B, TUBB3, TYR, TYRP1, UBB, VIM, ZEB2

Column: mmc3.xlsx-Sheet1-Unnamed_27
Genes (89): ACY3, AP1S3, BANK1, BASP1, BCL2, BCL2A1, BIRC3, CCL22, CCR7, CD24, CD37, CD40, CD48, CD52, CD69, CD70, CD74, CD79A, CD79B, CD80, CD83, CD86, CDC42EP3, CIITA, CLEC2D, COL9A3, CTSH, CTSS, CTSZ, CXCR4, CYRIA, DAPP1, DERL3, EBI3, FAM107B, FCHSD2, GPSM3, HDAC9, HHEX, HLA-DMA, HLA-DMB, HLA-DPA1, HLA-DPB1, HLA-DQA1, HLA-DQA2, HLA-DQB1, HLA-DRA, HLA-DRB1, HLA-DRB5, IER5, IRF8, JCHAIN, JSRP1, KBTBD8, KMO, KYNU, LAPTM5, LCP1, LTB, LY9, LYN, MEF2C, METTL21A, MNDA, MS4A1, MZB1, NFKBID, PHACTR1, PLEK, PMAIP1, PNOC, POU2F2, PTK2B, RAB11FIP1, RASGRP3, RUBCNL, SEMA7A, SERPINB9, SLC2A6, SMAP2, SPI1, SPIB, STK4, TFEC, TIAM2, TNFRSF17, TSPAN33, TVP23A, WDFY4

Column: mmc3.xlsx-Sheet1-Unnamed_28
Genes (94): ACAP1, ADAM28, ANKRD44, ARHGAP25, ARHGDIB, ATM, BANK1, BCL2, BCL2A1, BIRC3, CCR7, CD2, CD22, CD37, CD48, CD52, CD53, CD69, CD70, CD74, CD79A, CD83, CDC42SE2, CLEC2D, CLECL1, CNOT6L, CORO1A, CREM, CXCR4, CYTIP, DUSP2, EVI2B, FAM107B, FCMR, FMNL1, FYB1, FYN, GPR183, GPSM3, HCLS1, HLA-DPA1, HLA-DPB1, HLA-DQA1, HLA-DQB1, HLA-DRA, HLA-DRB1, HLA-DRB5, HVCN1, IKZF1, IKZF3, IL2RG, IL7R, IRF4, ITGA4, LAPTM5, LCP1, LIMD2, LPXN, LTB, LY9, MBP, MEF2C, MS4A1, NFKBID, P2RY10, PHF6, PLEKHM1, POU2F2, PPP2R5C, PTPRC, RAC2, RESF1, RHOH, RIPOR2, RUNX3, SAMSN1, SELL, SEPTIN6, SERPINB9, SLAMF1, SMAP2, SP140, SPIB, SPOCK2, SRGN, STK17B, STK4, TAGAP, TCF7, TMEM156, TMSB4X, TNF, TNFRSF13C, WIPF1

Column: mmc3.xlsx-Sheet1-Unnamed_29
Genes (98): ABCA10, ABI3BP, ADAMTS1, AEBP1, APOD, C11orf96, C1R, C1S, C7, CALD1, CAV1, CCDC80, CCL2, CCN1, CCN2, CEBPD, CFD, CFH, CLU, COL1A1, COL1A2, COL3A1, COL6A1, COL6A2, COL6A3, COMP, CRISPLD2, CRYAB, CST3, CTSK, CTSL, CXCL14, CXCL2, DCN, FBLN1, FBLN2, FBN1, FN1, FSTL1, FTH1, FTL, FXYD1, GADD45A, GEM, GLUL, GSN, HAS2, HTRA1, ID3, IER3, IGFBP4, IGFBP5, IGFBP7, IL6, ITM2C, LRRC4C, LUM, MFAP4, MGP, MMP2, MT1E, MT1M, MT2A, NCALD, NNMT, NTM, OSR2, PCOLCE, PLP1, PMP22, PRDM8, PTGDS, PTGS2, PTN, RND3, S100A6, SELENOP, SERPINE2, SERPINF1, SERPINH1, SFRP2, SOCS3, SOD2, SOD3, SORCS1, SPARC, TCF4, TENT5A, THBS1, THBS2, THY1, TIMP1, TIMP2, TNFAIP6, TWIST1, VCAN, VIM, ZEB2

Column: mmc3.xlsx-Sheet1-Unnamed_30
Genes (100): ABL2, ALCAM, ANK3, ASPA, ATF3, ATP1B1, CADM1, CAPS, CCL2, CCN1, CCN5, CDH19, CHADL, CHL1, CLU, CNN1, COL18A1, COL4A1, COL9A3, CREB5, CRYAB, CSRP1, CST3, CTNNAL1, DOCK5, DST, ERBB3, FGL2, FSTL3, FXYD1, GAS2L3, GBP1, GPM6B, HSPA12A, IDO1, IFIT1, IFIT2, IFIT3, IGFBP7, ITGA1, ITGA6, ITGB4, ITGB8, JUN, LMTK1, LPL, MAL, MATN2, MDK, MPZ, NDRG2, NEDD9, NGFR, NPTX2, NR2F2, NRN1, NRXN1, NTM, OLFML2A, PCDH9, PDGFA, PDK4, PDLIM3, PGM2L1, PLAAT3, PLAT, PLP1, PMP22, PRSS23, PTN, PTPRZ1, PTX3, RAPGEF5, RARRES2, RASSF4, RCAN1, RGS3, RHOB, S100A6, S100B, SBSPON, SCD, SCN7A, SEMA3B, SEMA3C, SMIM5, SNCA, SORBS2, SOX6, SPARC, SPARCL1, TCEAL7, TCIM, TMEM176B, TNC, TNFAIP6, TUBA1A, TUBB2B, VIM, VWA1

Column: mmc3.xlsx-Sheet1-Unnamed_31
Genes (62): AARD, ACY3, ADGRE2, AHSP, AP1S3, ARG1, ARHGAP18, AWAT1, CCER2, CD177, CD33, CDSN, CEACAM6, CGA, CHIT1, CRLF2, DHRS2, ELF5, ESM1, FABP9, FAM3D, FCER1A, FLG2, FTH1, GPR12, GPR141, HP, IFNB1, IL12B, IL33R, IZUMO1, KPRP, KRT25, KRT27, KRT28, KRT35, KRT71, KRTAP11-1, LCE1A, LCE1D, LCE1F, LCE2A, LCE6A, LOC102723407, LTC4S, LYPD2, MLPH, MSMB, NTS, PRR9, RAB3B, SCG3, SPACA9, SPRR2B, SPRR4, ST8SIA6, SYNE4, TCN1, THRSP, TNFRSF17, UNC79, VWA5A

Column: mmc3.xlsx-Sheet1-Unnamed_32
Genes (53): ABCA10, ACTA2, ADAMTS1, AQP10, AQP2, ATP1B2, AVPR1A, C11orf96, CALCB, CALD1, CCL2, CCL21, CDK15, CPE, CPM, CYSLTR2, DES, DMP1, ERVFRD-1, FCGR3B, FMO2, FOXS1, FRZB, GATA1, HBD, HRH2, ID4, IGFBP7, IL3, LGI4, MCAM, MGP, MYH11, MYL9, NR2F2, OPRM1, PCP4, PLN, PRND, PTGDR, RERGL, RGS16, RGS5, SCN3A, SEPTIN4, SERPINI1, TAGLN, TMOD1, TNN, TPH1, TPM2, UCN, WNT6

Column: mmc3.xlsx-Sheet1-Unnamed_33
Genes (96): ACTA2, ADAMTS1, ADIRF, ADRA2A, AKNA, ANGPT2, APOLD1, ARHGDIB, ARID5A, ATP1B2, AVPR1A, C11orf96, CALD1, CCL2, CCL21, CCL5, CD2, CD3D, CD3E, CD5, CD6, CD7, CD96, CHN1, CLEC2D, COXFA4L2, CPE, CPM, CREM, CRISPLD2, CRYAB, CST7, CXCR4, CYTIP, EPS8, FAM107B, FRZB, FXYD1, FYB1, GJA4, GPM6B, HES4, HRH2, ID4, IGFBP7, IL32, IL7R, INPP4B, LBH, LEPROTL1, LGI4, LTB, MCAM, MEF2C, MGP, MT1A, MT1F, MT2A, MYH11, MYL9, MYLK, NR2F2, PDGFA, PGAP1, PLN, PTPRC, RASGRP1, RASGRP2, RERGL, RGS16, RGS5, RIPOR2, SEPTIN4, SERPINI1, SLFN11, SMAP2, SPARCL1, SPOCK2, SRGN, STAT4, STK4, SYNPO2, SYTL2, SYTL3, TAGLN, TCF7, TIMP3, TINAGL1, TMSB4X, TNFRSF4, TPM1, TPM2, TRAT1, WNT6, ZEB2, ZNF331
